Paper: PMC9304597
Source: Rummagene, which extracts columns of genes from supplementary tables. Genes are given as human symbols even where the study used another organism, and not in the table's order.

Column: main.nxml--Gene
Caption: and Glyceraldehyde 3-phosphate Dehydrogenase (GAPDH). The primer pairs used for qPCR are presented in **Table 1**  Primers used for RT-qPCRMRCKαCSN2MTG1UXTGAPDHS100A10RPS9
Genes (6): CSN2, UXT, RPS9, MTG1, S100A10, GAPDH
